Paper: PMC9649808
Source: Rummagene, which extracts columns of genes from supplementary tables. Genes are given as human symbols even where the study used another organism, and not in the table's order.

Column: Data_Sheet_1.docx-2-Genes
Caption: (AT101-02, TransGen). The cDNAs were amplified by polymerase chain reaction (PCR) with paired primers (**Supplementary Table S1**)  Click here for additional data file
Genes (52): ACP4 ADCY10 ADCY5 ATAD3A BBS2 CDAN1 CEP152 CIT COL27A1 DNAH9 DPYD DSP DYRK1A ETFDH F8 FANCA FAT4 GNPTG GPR101 GREB1L HSPA9 IARS1 IRF2BPL KATNB1 KCNQ5 KIF2A KRT13 MOGS MTHFD1 NALCN NLRC4 PER2 PGK1 PIEZO2 PIKFYVE PLEC POLR3A PRNP PROM1 PRSS1 PRX RUSC2 SHH SLC6A9 SLC7A9 SLC9A9 STAMBP STRADA STT3A TSPAN12 TTN UNC80

Column: Data_Sheet_1.docx-3-Gene
Caption: (AT101-02, TransGen). The cDNAs were amplified by polymerase chain reaction (PCR) with paired primers (**Supplementary Table S1**)  Click here for additional data file
Genes (9): ANTXR1 APCDD1 B4GALT7 CAV1 KRT17 LMNA NAA10 POLR3A PTDSS1
